Gene lists read by software from the paper's tables and supplementary files (Rummagene). Names were converted to human gene symbols, whatever the organism studied; row order is not kept.

Genes (8): CFB PHF1 PHF13 PHF2 PHF21B PHF3 PHF6 PHF7
Column: PSP4-6-765.nxml--Unnamed_0

Paper: PMC5702903
